Gene lists read by software from the paper's tables and supplementary files (Rummagene). Names were converted to human gene symbols, whatever the organism studied; row order is not kept.

Genes (6): CCDC90B, NLRP13, PARP4, SLCO4C1, SPDYE1, SYT14
Column: fnint-14-00045.nxml--Gene
Caption: were excluded from the non-polyphasic parent. The analysis revealed six variants affecting different genes (**Table 6**)  Candidate polymorphisms for polyphasiaSYT14NLRP13SLCO4C1CCDC90BPARP4SPDYE1

Paper: PMC7468511
